Paper: PMC5958474
Source: Rummagene, which extracts columns of genes from supplementary tables. Genes are given as human symbols even where the study used another organism, and not in the table's order.

Column: fphys-09-00516.nxml--Unnamed_0
Caption: Npc1 deficiency induced the expression of BRCA1 (a DDCF) and downregulated the expression of MSH**3**  The gene expression changes of DNA damage repair factors in response to intracellular organelle stressGEO IDTissueComparisonMGMTALKBH2ALKBH3OGG1NEIL1MUTYHUNGSMUG1MPGAPEX1APEX2POLBPNKPXPCRAD23BXPAERCC2ERCC3ERCC1ERCC5ERCC4LIG1ERCC8ERCC6XRCC2XRCC3BRCA2RAD52RAD51LIG4NHEJ1XRCC4XRCC1LIG3MLH1MLH3MSH2MSH3MSH6PMS1PMS2HMGB1UpDown
Genes (42): ALKBH2 ALKBH3 APEX1 APEX2 BRCA2 ERCC1 ERCC2 ERCC3 ERCC4 ERCC5 ERCC6 ERCC8 HMGB1 LIG1 LIG3 LIG4 MGMT MLH1 MLH3 MPG MSH2 MSH3 MSH6 MUTYH NEIL1 NHEJ1 OGG1 PMS1 PMS2 PNKP POLB RAD23B RAD51 RAD52 SMUG1 UNG XPA XPC XRCC1 XRCC2 XRCC3 XRCC4
